Paper: PMC11203563
Source: Rummagene, which extracts columns of genes from supplementary tables. Genes are given as human symbols even where the study used another organism, and not in the table's order.

Column: ijms-25-06567.nxml-Table_5-Gene
Genes (14): C3, HTRA1, GSTT1, GSTM1, VEGFA, GSTP1, CFI, ARMS2, SKIC2, CFH, LIPC, CETP, CFHR1, CFB
